Source: Rummagene, which extracts columns of genes from supplementary tables. Genes are given as human symbols even where the study used another organism, and not in the table's order.

Genes (18): APP, AR, COPS5, CREBBP, EP300, GRB2, HDAC1, MDM2, NR3C1, PCNA, RNF2, SP1, SRC, TUBB, UBC, UBE2I, VCP, YWHAQ
Column: 12935_2021_Article_2201.nxml--Name
Caption: 52 core targets which were more than twice the median of degree value (Table **3**)  The core targets of merged network (HLJDD potential active ingredients related targets-OSCC related targets protein–protein interaction network)RELAHSP90AB1PARP1JUNPMLAKT1CTNNB1CDK1TP53CDK2EWSR1CDKN1ATRAF6SMAD3ESR1MYC

Genes (17): ABL1, BRCA1, EEF1A1, EGFR, HNRNPK, HNRNPU, HSP90AA1, HSPA5, HUWE1, IKBKG, MAPK1, NTRK1, RB1, SHC1, STAT3, XPO1, YWHAZ
Column: 12935_2021_Article_2201.nxml--Name_1

Genes (16): AKT1, CDK1, CDK2, CDKN1A, CTNNB1, ESR1, EWSR1, HSP90AB1, JUN, MYC, PARP1, PML, RELA, SMAD3, TP53, TRAF6
Column: 12935_2021_Article_2201.nxml--Name_2

Paper: PMC8529748
